Gene lists read by software from the paper's tables and supplementary files (Rummagene). Names were converted to human gene symbols, whatever the organism studied; row order is not kept.

Genes (602): PTGS2, SLC30A4, SLC26A9, UBE2E1, DHRS9, PTMA, SEC22B, CXCL1, MAPK14, PSEN1, PHF19, GJB2, COTL1, DNAJB6, CD48, SELENOK, CD209, NBPF9, TNFRSF1B, S100A16, CLIC4, SLC7A7, C10orf143, RNASE6, LTA4H, SCUBE1, DECR1, AVP, DLL1, PDE4DIP, CCL1, STT3A, MMP10, ZFP36L1, CLEC9A, COL17A1, TNFAIP3, CCL4L2, EBF4, SLC43A3, ZNF267, CD36, GPR132, ZC3H12C, HS3ST3A1, IQGAP2, TOGARAM2, RAB21, BASP1, PCID2, PPP1R3B, RIPK2, PECAM1, NCKAP1L, DGKZ, PARVG, DNAAF1, PLCB4, NBPF8, SLC25A37, ABTB2, TNFAIP6, ETV3L, DYRK3, TRIM36, EIF1B, TP53BP2, EVI2B, EHF, NPIPA7, DUSP8, VCAN, RCSD1, C1orf122, C18orf54, SELENOS, MAP3K4, SFT2D3, C1orf162, PGBD5, COXFA4L3, AZIN1, CCM2L, RAB11FIP4, AMPD3, COL22A1, MACROH2A1, MERTK, ADA, B4GALT5, SLC2A6, NRAS, STAB1, HSD17B12, PSME3IP1, LRP1, HEATR3, STAT4, DDIT4, TNF, MN1, TNFRSF10B, CD1C, SLC29A4, HMOX1, CALM2, ANKS1B, S100Z, GATA2, BACH1, INSIG1, RNASE1, IL13RA1, LYRM4, ZBTB10, IL24, SNAI3, MCOLN2, L2HGDH, RAPGEF2, IL2RA, NIPAL4, MNDA, PTPN1, APEH, CDC42EP3, RBP7, CCL3L3, MFSD2A, GFPT2, IER5, PACS1, ETFB, IL10, IL23A, CTSD, CLDN7, MSANTD3, ATP2B1, SFXN3, PPP3CC, NXT2, FNDC4, LAMC2, ZNF80, VSIG4, MMP14, TNFRSF11B, KIAA0930, ARFGAP3, IL12B, PPP2R5E, RIN2, CD47, NIBAN1, ALDH1A2, MRPL52, TNNI2, IL17RC, ARL5B, C1QC, SLC39A8, DUSP1, AMIGO3, MSR1, BTG2, HIVEP2, FAAP24, IER3, ANO8, FNIP2, ZBTB7B, CAMK1G, SLAMF1, SRC, CLDN14, NFKBIZ, DOK2, ADORA2A, C2CD4B, RIDA, SLAMF9, CES1, IFI30, UPB1, CSRNP1, ATG7, RYBP, NR3C1, PNPLA6, RHOQ, SAMSN1, CSF2, BTK, MKNK1, FCGRT, SLC37A2, C2CD4A, PNRC1, USP3, KITLG, TNFAIP8, CXorf38, TMEM217, GAA, ETS2, ORAI2, TBC1D3D, SERPINB7, WDR46, LAMB3, NINJ1, RHCG, HMGB1, C15orf61, SIPA1L2, CES4A, CCL20, PTEN, SLFN5, ELL2, SNX9, TWF2, MTF1, ARL8B, SH2D3A, NOL4L, ATP5F1A, SLC25A5, RFTN1, THAP2, PPT1, CDC42EP2, INPPL1, C5AR1, TBX6, RAP1B, DCUN1D3, ETV3, CKB, NAA10, LMNA, RDH5, KDM7A, MUC4, MAS1, UBB, ATP5MC2, TXN, HIF1A, CFB, ZSWIM4, GCH1, CLEC6A, CAV1, KLHL21, CD300LB, MAZ, RNF103-CHMP3, AIFM3, ENPP4, NAB1, TNIK, FOS, CAMKK1, DUSP16, NFE2L2, GRAMD1A, AFDN, VAV2, MARCKS, CCL3, RNF144B, MET, AP2A1, MAP1LC3A, PI4K2A, NDUFB1, FLT1, CXCL2, F2RL1, SERPINA1, SMO, STX11, FBLN5, ARHGAP21, PPP1R15A, TSPO, LIMK2, ANP32B, PFKFB3, TGFBI, CLEC10A, CCRL2, ZC3H12A, EBF1, GJA3, ARSA, MAN1C1, MAP4K4, GPR176, CCSER2, FICD, OSM, FAM228B, DDAH2, ANKLE2, ARL4D, PLBD1, ID2, IL20, RBM17, BAALC, SAMTOR, CFLAR, B3GALNT1, PANX1, PLAC8, FABP4, FSCN1, SGPP2, ATP13A3, APOBEC3H, DQX1, TSLP, RNF145, JUN, DNAJB9, USP12, NISCH, BMERB1, PLAUR, IL13, LAPTM5, TIPRL, CFAP46, IL6, FLNB, HS3ST3B1, GRK2, CCDC34, STON2, B4GALT1, USF1, SYT6, HNRNPC, ZNF358, NPC2, PGM3, ZHX2, TBC1D9, UBLCP1, UXS1, FRMD7, AK4, GNG2, ATP6V1G2, PDGFB, IL19, CTNND2, KATNAL2, PELI1, CLMP, WIPF1, FGL2, NAMPT, EBI3, MRPS18A, HPN, INMT, FGF2, LPAR6, SGPL1, HMCN1, CD1B, ABI3BP, TXNIP, DRAM1, ABCA9, NLRP3, CALHM2, SLCO4A1, FOXF1, LRP3, BIRC3, YIPF4, AIF1, GPAT4, NCOR2, NFKB1, MBD3, RHPN2, GCKR, ZNF503, CD1D, LSS, SOD2, METRN, AGPAT4, HSPA13, SERPINB1, PIM2, SCPEP1, SOCS3, STK26, SSTR3, ACER3, IL12RB2, ADAMTS14, SAV1, WASF1, TRIM8, ACADVL, PIK3R1, NCOR1, ANXA1, KLF16, C3orf52, PNPLA8, RNF19B, DNAAF11, TNIP3, BCL2A1, TSPAN15, ICAM1, CDKN2A, NWD2, ZDHHC7, ENG, INHBA, OSGIN2, MAFB, C5AR2, GLUL, SLC11A2, ZYX, PCOLCE2, SNN, ELOVL7, CEBPE, CYP3A5, ITGB8, SDS, XBP1, ADAMDEC1, EPB41L3, CYSLTR2, PLIN5, CD44, UBTD2, FMNL3, HHLA2, GPR84, KMO, PSTPIP2, FCGR3A, TFEB, RAB12, FOXP1, PRPH2, EEPD1, TNIP1, MACROD1, PLAT, PPP1R9B, IVNS1ABP, MT2A, SERPINB8, SLC49A3, CD83, NDUFV2, SEC61A1, INSM1, MSMP, C1QA, SLC18A2, GABPB1, PLGLB2, LRRC75A, PIERCE2, DUSP2, NEDD4L, PTGFRN, PMAIP1, TYK2, ANO6, N4BP1, JAM2, PPP1R11, ARHGAP17, PTP4A1, ST18, KCNA3, GPR137B, ADD3, GGA2, ISG20, NFKB2, UNC119, EHD1, GSDME, SPMIP3, CSF3, CCL4, RAP2C, VWF, WAS, IRAK2, GCNT4, PDE4B, ERBIN, ACOD1, GLIS3, MPZL1, FUCA1, IL36G, TRIP10, SUSD6, ADCY9, ANG, TMEM170B, CCR7, F3, CAMK1, LTK, BTG3, KDM5B, PIK3R2, CD207, ZNF865, S100A6, ATP8B3, C1QTNF1, SOX8, RCBTB2, LYN, SMS, IL1A, BET1, SDHAF4, IL1B, WNT5B, ECE1, NYNRIN, ST3GAL1, KCNJ2, TNNT1, SLAMF7, IRAK3, LSP1, DBP, TESK2, KYNU, AGRN, SFR1, UBASH3A, TCF7L2, CCL19, TANK, NFKBIA, SCN1B, TTYH3, HEXB, G0S2, LPCAT1, TRAF1, CD52, NHSL2, SYNPO2, VSIR, GAS7, BCL2L2-PABPN1, CEBPA, C1orf21, PLK3, PKIG, PDK4, PLEK, PEAR1, FH, DNAJC3, ZNF658, TBC1D30, IL7R, AQP9, DENND5A, HCAR3, TREM2, ACSL1, EZH2, MAP2K3, NBN, SNPH, TRAF3IP2, HCAR2, ZBTB12, LAMP3, HAS1, WTAP, CDH5, EVI2A, SERPINB9
Column: pone.0214296.s009.xlsx-Table_C-S3_Table_Differentially_expressed_mRNAs_in_human_primary_monocytes_after_6_hours_of_LPS_stimulation
Caption: to different cell types, assay methods, and culture/stimulation conditions [7, 8] (Table A in **S1 File**)  An Excel file containing all supplementary tables A-E.(XLSX)  Click here for additional data file

Genes (492): GPSM1, TMEM68, TNIP3, CNRIP1, TCEANC2, USP9Y, NIP7, ARSG, SCMH1, WNT5A, ITGB8, RTN4RL2, CDR2, SMPDL3A, BNIP1, GPATCH2, ZNF880, CCL24, SLC25A14, WDR47, PKD2L1, ZFYVE9, HYCC1, STRN3, PSD3, LIMCH1, FCN1, PRDM8, SRGAP2C, SHLD3, RTN4R, ZNF471, FUT8, STON1, ZNF770, AMN1, DYNLT2B, MAN2A1, DNAJC14, ZNF619, FAM89A, SLC1A2, PDIK1L, MME, SLC41A1, JADE1, MYB, SACS, TMEM45A, ZNF696, GOLGA8N, DOK4, RASGRP1, BRMS1L, NTSR1, TCEAL1, IL18R1, NECTIN4, ADCY6, FCRL2, IFT22, MTHFD1L, OLFM2, PLEKHN1, GCNT4, DHRS9, MCM6, CCL19, STX17, TXNDC16, CD93, FANCD2, TRIM32, CSF3, DHFR2, LRP12, ANKRD33B, C2CD4B, KIF3C, METTL4, FKBP14, SAMTOR, NUAK1, NES, ARMCX2, CASTOR1, ZNF250, SIGLEC10, EPHA2, SLC16A10, MEX3C, CASK, CYP2U1, TCAF2, PLEKHA5, S1PR3, CARF, CCP110, GID4, BMP6, CYP27B1, TMEM234, CEMIP, NGRN, HRH1, IL1RAP, RASA2, POLG2, MOB3B, ARHGEF18, APOC1, CD300LB, RWDD2A, PMAIP1, SUCLA2, FLT1, LCLAT1, COX19, ZNF304, SLC30A4, CEP19, ATAD2, KIF3A, BCAS4, PHLDA2, MS4A1, KRT18, SLC24A3, TRPC1, RDH10, MT1M, SPA17, TASP1, LCOR, RAB23, RGPD8, TTC21B, CD180, CABLES1, NR2C1, TBPL1, CFAP68, MTRF1, SPRTN, ABHD17C, RNASEH1, EXO5, FBXO2, TIGD7, ZNF544, ZFTA, EHBP1, STRIP2, AGFG2, LY86, SLC16A6, ZDBF2, ZNF133, DMWD, PPM1H, DNAJC18, IL6, CSNK2A2, AEN, AFF2, ZSCAN18, FBXO8, SLCO2B1, PDCD10, HIPK1, ITGA4, FUT7, SVIL, TMEM37, MAPK8IP1, USP13, SMC2, HAL, EVC, ARL6IP6, SOX5, LIN7A, OBSL1, ZNF844, GOT1, RGS16, SANBR, ZBTB5, THAP6, GPATCH8, MTHFS, ZNF469, ADGRE3, FAM149B1, VPS13A, OSM, NT5E, MAPK7, STX2, KIAA1671, NR4A2, NCR3, MT1H, GNB5, HEY1, TSPAN5, FEM1A, ARNT2, MRRF, DCK, ZNF512B, TARS3, OTUD7B, ZMAT1, SNX16, SPATS2, POMGNT2, NHERF2, CLEC10A, COPZ2, HAMP, AMACR, ZC2HC1A, UGGT2, EPB41L5, ID1, GLCCI1, DCSTAMP, TMEM64, ANKRD36B, HLCS, CASP8AP2, C11orf96, TMEM184C, FOSL1, MFAP3, NKX3-1, MYC, SLX4IP, HMG20A, BCL11B, NEDD8-MDP1, PTPN22, PGM2L1, ZC4H2, ADAMTS14, JAM3, RUBCNL, PLTP, NUDT19, PPM1L, CHPF, CRADD, TNFRSF21, IGFN1, TNFRSF13B, SLC25A22, ARHGAP5, CYGB, RETN, DEPP1, GLIS3, ASPHD2, SCRN3, KLHL20, DMD, P4HA2, RAVER1, ZFP92, ARSK, PDE4D, C1QC, CXCL13, NFAT5, MEIS3, SLC60A2, BBIP1, GET1, ALDOC, PANX2, MCM4, L2HGDH, GMCL1, HS3ST3B1, SGPP1, SLCO4A1, SSBP2, MCM2, NPHP4, MET, TYW5, FJX1, MAST4, BMP1, SLC7A5, DYRK3, PLA2G12A, TM2D1, KCNJ5, TBC1D30, NEU4, FRS3, CEPT1, INHBA, BAG4, NKIRAS1, ELOVL6, DNER, ABHD5, TSPYL4, LAMB3, OLFML3, DNAL1, MANEA, OTUD6B, TRIM59, IFT52, NDUFA7, RBBP8, MNAT1, ITGA1, DBN1, IFT57, CDKN2B, LPL, TRUB2, ABRAXAS1, MUCL1, CTSO, ZFP14, SDS, ENC1, TMEM132A, ATOH8, GPANK1, CMTM4, C12orf75, MEX3D, ECHDC3, TRIM36, CREB5, AK5, IQSEC3, NBPF26, AOC3, TP53INP2, DNAJC6, SNX25, EBF1, KIFAP3, ISOC1, SH2D3A, TRIM6, ETV3L, NMT2, PGAP1, SLC25A4, C1orf21, MN1, CKS2, PIAS3, CLCF1, LAD1, PYCR3, LMTK2, HIVEP1, CXCL1, RHOH, MB21D2, FCAR, ZNF286A, LRRC40, CA12, SLC16A7, FABP4, MED21, FGF2, PDPN, DOCK7, YEATS4, CTHRC1, BCL11A, LRIG1, ADAMTS4, HTRA4, SEMA4F, FANCI, LILRB5, CEACAM4, C1QTNF1, TNFRSF6B, MCM8, ZNF184, TTC8, ERBB2, TLR7, ZNF322, PSAT1, C9orf85, RRAS2, EDN1, HES1, BBS1, TTF1, SYNC, HS3ST2, TBCK, SPDL1, KCTD3, UTP14C, EBPL, MSR1, ZDHHC23, DPEP2, GGT5, UBN2, CISH, ALG12, PABPC1L, ARRDC4, SLAMF9, KIFBP, CR1, ARHGEF17, MT1E, SMOX, CLIC3, CCL18, NOA1, TNNI2, KLHL14, TMTC3, WRN, ANAPC10, ZNF701, LMCD1, MAP1LC3A, GRAMD2B, MYO7A, ARHGEF19, AUTS2, TKTL1, TYW1B, FIGNL1, LILRA6, NEMP2, LAMA5, PTGS2, ZBTB45, PDGFA, TASOR2, MAGEF1, TRIM68, TM4SF1, ADRB2, LTN1, CCM2L, TBC1D31, TNFRSF10A, CLEC4D, ITGB3BP, MTAP, DNAAF2, RRAD, FAM124A, STAC3, NOMO3, HACE1, NPHP3, METTL2A, USP27X, LRRC4, LRRC37A2, STEAP1, CRISPLD1, POLH, RAB3IP, BCL9, STK26, F2RL1, GNG10, GJC2, CYB5D1, KCTD18, ATPSCKMT, TIAM1, CHM, TREM2, CRIPT, BLNK, RBBP9, SLX4
Column: pone.0214296.s009.xlsx-Table_D-S4_Table_Differentially_expressed_mRNAs_in_human_primary_monocytes_after_24_hours_of_LPS_stimulation

Genes (41): NFKB1, ID2, PIK3R1, FOXP1, TNFAIP8, NKX3-1, MMP14, FOS, HIVEP1, TRIM32, MAPK14, TM4SF1, HIF1A, HMGB1, IL13RA1, NFAT5, PTGS2, RAPGEF2, IRAK2, PTEN, ERBB2, MCM8, DUSP1, PLAUR, CYP2U1, ZC3H12A, DMD, BACH1, EDN1, IER5, MYC, MYB, TGFB1, MAFB, SLC7A5, LAMC2, IL6, IRAK3, JUN, HES1, ICAM1
Column: pone.0214296.s009.xlsx-Table_E-S5_Table_Absolute_expression_of_signature_miRNA_targets_counts_per_million_reads_in_human_primary_monocytes

Paper: PMC6433273
